Paper: PMC10134337
Source: Rummagene, which extracts columns of genes from supplementary tables. Genes are given as human symbols even where the study used another organism, and not in the table's order.

Column: CAM4-12-8937-s003.docx-0-TF_Symbol
Caption: level, we constructed a protein–protein interaction network (Figure 3D). Details were presented in Table **S3**  Table S4  Click here for additional data file
Genes (28): NR2F6, KAT7, MAX, RBPJ, KLF9, MXD4, TFE3, DMAP1, DRAP1, MXD3, SAP130, ZNF580, HEY1, ARID2, ELF3, MIXL1, RFX5, SRSF3, KDM1A, XRCC5, NFIA, TAF15, ZNF792, NONO, PPARG, SRSF7, KLF16, GABPB1
